Gene lists read by software from the paper's tables and supplementary files (Rummagene). Names were converted to human gene symbols, whatever the organism studied; row order is not kept.

Genes (9): CCNA1, ERBB2, WT1, KIF20A, PMEL, GPC3, EZH2, DCT, PAX5
Column: v1.xml-Table_1-Tumor_AssociatedProtein

Paper: PMC4920053
